Paper: PMC6461817
Source: Rummagene, which extracts columns of genes from supplementary tables. Genes are given as human symbols even where the study used another organism, and not in the table's order.

Column: 12014_2019_9236_MOESM2_ESM.xlsx-Table_S5-Gene_names
Caption: All 18 PCa tissue samples and 9 PCa-adjacent normal control samples (with ≤ **2**)  Additional file 2. Supplemental tables S1–S13
Genes (368): DUSP3, MRPS34, MRGPRF, CHST9, LIMS2, PON1, HACL2, AOX1, LAMA3, BRIX1, HK1, HSPA9, ARFGAP3, RBP4, ANXA6, SERPIND1, YAP1, HSPG2, FTSJ3, CYB5R2, PDSS2, CFI, UBAP2L, FRAS1, COPZ1, SETSIP, LAMA4, AOC3, HID1, KRT4, SERPINA6, ITPR1, BAG3, HYOU1, CAP2, SNCG, IMPDH2, BTF3L4, MRPL44, MTARC2, ORM1, NNT, RPL19, VCL, CD151, MRPL46, PRDX4, SERPINF2, DPP7, CNDP2, KRT15, RRAS, IFI30, ANTXR2, ANP32B, NID2, MYOM2, DES, TPMT, F9, MYLK, PRKG1, DNAJB4, AMBP, LIMS1, C5, YARS2, ITIH1, DST, TMEM43, LAMC1, P4HB, SEPTIN10, ADAM10, H6PD, FN1, CLPP, NHP2, CORO1C, CSPG4, ANO6, CLEC3B, PYCR1, NDUFAF2, STOM, KRT19, MCAM, LIMCH1, COL4A2, ACTA2, TAGLN, KANK2, PTMA, CACNA2D1, F12, SERPINC1, MICALL1, LAMB3, ARMCX2, APOM, HEXA, LSAMP, DSTN, MYO1C, HSPD1, CPB2, EPHX1, AKR1A1, ITGA7, PRKCB, LDHB, FASN, C8A, COL7A1, ITGB1, VWA1, A1BG, HAAO, AK2, TPM1, ANP32A, SRP14, GSTM1, PLCD1, APOA1, IRAG1, EHD1, LETM1, C1QBP, COL18A1, NRDC, PTGIS, TNS1, KLKB1, CD93, GLA, LMOD1, NPM1, ACSL6, MRPS9, NOP10, NDRG2, AK1, EPCAM, KDSR, EBNA1BP2, GUSB, SPON2, TINAGL1, ALYREF, CPN2, ABHD11, QPCTL, CAMK2G, MAMDC2, GFUS, GC, SNTB2, MAN2A1, COL15A1, TLN1, ACSS3, SELENOP, GSN, RTN4, NAALADL2, ALDH2, SMTN, LAMB2, ARVCF, ATP1B1, DERA, KRT17, DTNA, RECK, MRPS18A, ATP2A2, FKBP8, ITGB6, RPL38, MTARC1, JPH2, RSL1D1, FLNC, NUCLEOLIN, ACTN1, NIBAN1, PES1, LAMA5, TIMP1, ITIH2, EHD2, ALB, PGM5, ANXA4, SLMAP, SERPING1, SLC25A10, NSUN2, CAVIN1, EML2, GSTM5, FBL, ARHGEF37, TBC1D1, ALDH3A2, ITGA3, PCMT1, MMP2, WDR1, BYSL, SPTB, CAV1, SLC25A13, DUOX2, WDR43, MYO6, MRPS16, CLPX, CAVIN3, C8orf82, S100A10, RSU1, APOH, SLC25A12, GAR1, C3, RPL24, ITIH4, MRPL3, DYSF, HEATR3, PACSIN3, LGALS1, KNG1, HRG, DDX21, WFS1, HECTD4, CLDN3, TRRAP, PGRMC1, SELENBP1, DPYSL3, MAPK15, CSRP1, MYEF2, PTCD3, COL6A3, GNL3, ENPP4, MATN2, CAVIN2, PSTPIP2, MYH11, TTC38, ITIH5, ACTN4, POLB, PDK3, DOP1B, TUBGCP3, GAA, HEXB, C8G, ZMPSTE24, SYNM, SLC14A1, PARVA, MRPL49, TBC1D15, PFKP, BIN1, ANK2, GSTM3, CARS2, SERPINA1, GTPBP4, CD81, GNAS, ALDH1A2, MYL6, HEATR1, ARMCX3, F2, PKM, RBPMS, PYGB, TRIM28, NID1, NOP58, APIP, CFB, NEXN, PRKCA, ARFGAP2, NOP56, LYPLA1, ARRB1, PM20D2, MRPS25, ANAPC5, DAP3, ATL2, COL14A1, TRAP1, FN3KRP, ATG16L1, COL4A1, APOA2, TPD52, TRIP6, IMPG2, GNAO1, PPM1F, ITGA5, SVIL, APOC1, FERMT2, LIPA, ARHGEF17, GRPEL1, TNS2, CPT2, ATP2B4, C8B, KRT5, SERPINA4, PTMS, ILK, HSPB8, TGFB1I1, SHMT2, SLIT2, LIG3, NEK9, CFL2, EARS2, MYL9, MRPL58, YBX1, C7, SYNPO2, DNAJB5, FLNA, ACSS1, CES1, CD59, PDLIM7, LGALS3, SMAD4, HPX, HABP2, ARHGEF11, CIB1, PYGM, PLG, MARCKSL1, ATL1, MRRF, TPP1, LDB3, IPO4, ARHGDIA, PLIN4, FHL1, MRPS18B, SERPINA7

Column: 12014_2019_9236_MOESM2_ESM.xlsx-Table_S5-This_Study_Gene_Name
Caption: All 18 PCa tissue samples and 9 PCa-adjacent normal control samples (with ≤ **2**)  Additional file 2. Supplemental tables S1–S13
Genes (167): CAMK2G, LAMB2, CLDN3, FERMT2, SERPINF2, MATN2, MYL1, SYNPO2, ITGB6, ANP32A, SLC25A13, MYOM2, LGALS1, SELENBP1, SELENOP, APOH, LDB3, CHMP4A, LIPA, COL18A1, KNG1, DOP1B, DPYSL3, RSU1, MRPS18A, CD59, NSUN2, HEXB, ACSS1, ANXA2, NRDC, F12, SETSIP, MYO1C, ATP2B4, CLPX, CAVIN1, PM20D2, JPH2, GSN, CFI, PLCD1, COL6A3, LIMS2, ILK, DTNA, CD93, LSAMP, ARFGAP3, YBX1, COL7A1, LIMS1, COPZ1, CPB2, ACTN1, NID2, ARHGEF17, FBL, COL4A1, SERPINA6, CIB1, PARVA, IRAG1, TTC38, CFL2, VWA1, MARCKSL1, ACSL6, HECTD4, ZMPSTE24, MYL9, APIP, S100A10, MYL6, C7, FLNC, DST, LGALS3, LAMA4, ADAM10, EARS2, ITGB1, IMPDH2, MMP2, DERA, RRAS, TUBGCP3, CPT2, TGFB1I1, MTARC1, GLA, QPCTL, SEPTIN10, SERPINC1, APOA2, RECK, MCAM, LAMC1, PYCR1, ARFGAP2, HSPB8, PLIN4, GC, TNS2, HRG, TPMT, DES, EPCAM, EHD2, PDK3, AKR1A1, ACTN4, A1BG, HYOU1, ARMCX3, HEATR3, SERPIND1, MRPS9, LIMCH1, F2, PGM5, MAN2A1, KRT19, FN1, COL4A2, CNDP2, FLNA, SLC14A1, SERPINA1, EPHX1, PPM1F, MED12, CAVIN2, SLC25A12, CAV1, CLEC3B, COL15A1, APOC1, SVIL, TLN1, LMOD1, ANK2, AOC3, CACNA2D1, MRPS16, HEXA, HABP2, NID1, HID1, EHD1, MYEF2, MYH11, CHST9, SLMAP, KANK2, GAA, PSTPIP2, PTCD3, PLG, FASN, TPD52, GUSB, P4HB, SERPINA4, BAG3, CAVIN3, CLPP

Column: 12014_2019_9236_MOESM2_ESM.xlsx-Table_S5-2016EurUrol_GeneName
Caption: All 18 PCa tissue samples and 9 PCa-adjacent normal control samples (with ≤ **2**)  Additional file 2. Supplemental tables S1–S13
Genes (42): LAMC1, IMPDH2, COPZ1, DOP1B, CD59, S100A10, RRAS, ITGB1, CACNA2D1, MAN2A1, HYOU1, SLC25A13, EARS2, PLCD1, ILK, RSU1, NRDC, MYL9, MRPS9, CAMK2G, FLNC, CPT2, GSN, HECTD4, ITGB6, TUBGCP3, EHD1, FBL, P4HB, DPYSL3, MYL6, ARMCX3, ACTN1, SELENBP1, FASN, ANXA2, CAV1, FLNA, PPM1F, YBX1, LGALS1, PYCR1

Column: 12014_2019_9236_MOESM2_ESM.xlsx-Table_S6-Gene_names; 12014_2019_9236_MOESM2_ESM.xlsx-Table_S6-This_Study_Gene_Name
Caption: All 18 PCa tissue samples and 9 PCa-adjacent normal control samples (with ≤ **2**)  Additional file 2. Supplemental tables S1–S13
Genes (33): CAMK2G, SMARCA1, CD38, ANXA6, RAB13, AS3MT, QDPR, GSTM5, ADH5, FBXL8, ENPP4, BIN1, SYNM, PDSS2, LIPA, NAPRT, CSRP1, ALDH2, NFKB2, COBLL1, KLK2, ARFGAP3, ARMCX2, TPD52L1, CPN2, ALDH1A2, SH3PXD2B, PACSIN3, LGALSL, CARS2, ZNF185, CPE, TMTC3

Column: 12014_2019_9236_MOESM2_ESM.xlsx-Table_S13-Symbol
Caption: All 18 PCa tissue samples and 9 PCa-adjacent normal control samples (with ≤ **2**)  Additional file 2. Supplemental tables S1–S13
Genes (102): C7, LMOD1, AKAP12, VPS33A, TIMP2, SPEG, SGCB, HEPH, OGN, CNTN1, SYNPO2, ZEB2, NRK, SMTN, PTPRA, NELL2, NDNF, FRMD6, SGK1, SPARCL1, PKN2, ACTA2, BOC, HLA-DRA, GSTM2, SRGN, PELO, PDGFRA, NREP, TGFB2, ITGB1, ACTG2, PCDH7, IGF1, AEBP1, PDGFRB, EFEMP1, VIM, TNS1, GZMK, ENPP2, SPARC, ARHGDIB, FHL1, FZD7, THBS1, MEIS1, ATP1A2, SERPINA1, COL6A1, SAMHD1, SCYL1, PMP22, BMP5, CCDC80, CCN2, CD47, MYLK, PCP4, PRKCA, MEIS2, FN1, FGF7, ATRNL1, SSBP2, COL3A1, ENAH, GNE, ATP2B4, TIMP3, MATN2, MAOB, DKK3, PRKCB, PDE5A, KCNAB1, COL16A1, GNG2, TRAM1, PCOLCE, FGFR1, TGFBR2, LUM, FAT1, ALDH1A2, IGF1R, DDR2, RND3, NRCAM, EDNRA, FBN1, SORBS1, MAP1B, SSPN, CCN1, PLN, HSPB8, NEXN, TNC, EDIL3, BMP8A, FBLN1
